Paper: PMC11774579
Gene lists read by software from the paper's tables and supplementary files (Rummagene). Names were converted to human gene symbols, whatever the organism studied; row order is not kept.

Column: v1.xml-Table_1-CYP
Genes (9): CYP4X1, CYP4F12, CYP4A11, CYP4F2, CYP4F11, CYP4F22, CYP4V2, CYP4F8, CYP4Z1
